Paper: PMC7131892 (part 183 of 222)
Gene lists read by software from the paper's tables and supplementary files (Rummagene). Names were converted to human gene symbols, whatever the organism studied; row order is not kept.

Column: NIHMS1554664-supplement-Sup_DataSet_6.xlsx-GO_Neuron_ASD-Unnamed_260
Genes (21): ARMC5, ATP1A1, BAALC, CDC42EP4, DAGLA, DNAH14, DOCK1, DRC4, FOXA1, GPR15LG, GUF1, HK2, HMGB2, ITGA2, LAMTOR1, OR52K1, POM121L12, PPIH, RPS3, USO1, YARS2

Column: NIHMS1554664-supplement-Sup_DataSet_6.xlsx-GO_Neuron_ASD-Unnamed_261
Genes (21): AANAT, ADAD1, ARHGAP45, ATM, ATP6V0C, BOLL, CBS, EI24, FADS2, IGFBP7, IL16, IL31RA, ITGB7, KIFC3, NSMF, OR11G2, PIK3R4, PINX1, SGSM2, TARBP2, UBC

Column: NIHMS1554664-supplement-Sup_DataSet_6.xlsx-GO_Neuron_ASD-Unnamed_262
Genes (21): ADORA1, ANXA1, ARHGDIA, ATP4B, CDH13, DIAPH3, FEZ1, FGFR4, FIBP, GEM, INS, NABP2, OR2T4, PELO, PLCB1, RAPSN, SAFB2, SIDT2, SPINK1, SVIL, THY1

Column: NIHMS1554664-supplement-Sup_DataSet_6.xlsx-GO_Neuron_ASD-Unnamed_263
Genes (20): BANK1, CYP3A4, ERBB2, FABP1, FAU, FBLN5, KATNA1, KCNC2, MTCL2, OR8B8, OTULIN, PDGFA, PTTG1, RGS6, RNF113B, RPS2, SDS, SYK, TRPM4, ZNF621

Column: NIHMS1554664-supplement-Sup_DataSet_6.xlsx-GO_Neuron_ASD-Unnamed_264
Genes (20): ABCA1, ABHD6, ALDOA, CD2AP, DYNC2H1, GABRB3, HK3, HNF1A, IMPACT, LY96, MFGE8, NOC3L, OR1J2, PAK4, PDPK1, PGAM2, RGS7, VAV1, VPS51, WARS1

Column: NIHMS1554664-supplement-Sup_DataSet_6.xlsx-GO_Neuron_ASD-Unnamed_265
Genes (20): ADAP2, ASS1, ATP13A5, CLTC, ELOC, GTF2A2, HOXB2, NAGS, NETO1, OR10D3, PIP4K2A, PRKCD, RABGEF1, SOD1, SOX17, TIRAP, TMC1, UGT2B28, UNC45A, UVRAG

Column: NIHMS1554664-supplement-Sup_DataSet_6.xlsx-GO_Neuron_ASD-Unnamed_266
Genes (20): ALOX15, CCDC62, DEFB1, DPH3, EVI5L, FOLR2, FOXO1, HTR3A, IQGAP1, KIF19, KLHL9, OR6N1, PARN, PLCL2, PNPLA8, RASA3, RBM4, STARD4, TBCD, UBC

Column: NIHMS1554664-supplement-Sup_DataSet_6.xlsx-GO_Neuron_ASD-Unnamed_267
Genes (20): ARHGAP30, ARHGEF19, BORCS5, CACNG2, CDH13, CYP27A1, DCP1B, DLL1, FABP5, FGF19, GRB7, ITPR1, LARP1, LATS1, LONP1, OR51D1, PIK3AP1, PRPF8, RPS2, SUN1

Column: NIHMS1554664-supplement-Sup_DataSet_6.xlsx-GO_Neuron_ASD-Unnamed_268
Genes (20): ARAP1, B2M, CHST12, ELMO1, GPER1, OR13G1, PRKAA2, RPS2, RSRC1, SLC34A1, SLC4A2, STX3, SYCP1, SYTL1, UPF2, USP16, UTP4, VPS26B, WTIP, XRCC6

Column: NIHMS1554664-supplement-Sup_DataSet_6.xlsx-GO_Neuron_ASD-Unnamed_269
Genes (20): ANPEP, AOAH, BCR, C8A, CSNK1D, FMC1, HAAO, MYO18A, NBAS, NOB1, NR1H2, OR2L5, PRKACG, PRRT2, RPL30, RPS11, SART1, SMC5, STRIP1, VTI1A

Column: NIHMS1554664-supplement-Sup_DataSet_6.xlsx-GO_Neuron_ASD-Unnamed_270
Genes (20): BRAF, CLK2, DIAPH1, DRD3, EEF1A1, HPGDS, MTHFS, OR11L1, PDP1, RAB8A, RBM46, RGL1, RINL, RPL13A, RPRD1A, SCNN1G, SH3GL1, STRBP, TOP1, XRCC2

Column: NIHMS1554664-supplement-Sup_DataSet_6.xlsx-GO_Neuron_ASD-Unnamed_271
Genes (20): ABCA1, ABCB8, AGAP4, ALDOB, BDNF, BOLL, EPG5, EPHA2, GNGT2, MTHFD2L, OR6C74, PELP1, POU3F3, PRG3, RAB4A, RARA, RPL10L, SCYL1, SPPL3, STXBP5L

Column: NIHMS1554664-supplement-Sup_DataSet_6.xlsx-GO_Neuron_ASD-Unnamed_272
Genes (20): ATG10, BAAT, C15orf62, DCTN1, EIF4A3, GNG8, HPGD, HSPG2, KCNJ4, MALSU1, NCK1, NR0B2, OR5B17, PAN3, PSMB6, RAD54B, RUFY1, SOHLH1, STOML2, TBCK

Column: NIHMS1554664-supplement-Sup_DataSet_6.xlsx-GO_Neuron_ASD-Unnamed_273
Genes (20): ARF4, BASP1, CA4, EIF4A2, ELAC1, ELOVL7, EPHA2, IQGAP2, LIN28A, METTL3, MYH6, OR52M1, PFKM, PLAA, RALGAPA2, RPS8, SCOC, SERPINA12, TAS2R13, WASF2

Column: NIHMS1554664-supplement-Sup_DataSet_6.xlsx-GO_Neuron_ASD-Unnamed_274
Genes (20): CEP57, CHRM1, COLEC12, DUS3L, EFHD2, GFRA3, GRHPR, LRRK2, MRPL17, MTF2, MYO1C, NUP62, OR1S2, PELO, PEX11A, PPARG, SLC22A11, STARD4, TCIM, TRAPPC8

Column: NIHMS1554664-supplement-Sup_DataSet_6.xlsx-GO_Neuron_ASD-Unnamed_275
Genes (20): CARHSP1, CLK3, CTU1, DAAM2, DCAF6, DDX42, EIF5B, FBXL2, FCER1G, GNG4, HAUS3, JAM3, NOD2, OR5H2, RAN, SEMA4C, SERBP1, SERINC5, SLC37A4, TBC1D28

Column: NIHMS1554664-supplement-Sup_DataSet_6.xlsx-GO_Neuron_ASD-Unnamed_276
Genes (20): ABCA4, C1QC, CCN1, CNOT11, FABP5, FGD2, HADHB, HNRNPU, INPP5K, MVD, NECTIN4, NRIP1, NSG1, OR2T6, RPL11, SCNN1B, SPATA19, SRGAP3, SYCE3, UCHL1

Column: NIHMS1554664-supplement-Sup_DataSet_6.xlsx-GO_Neuron_ASD-Unnamed_277
Genes (19): ADAM9, BOD1L2, CYP1B1, FLCN, GRM5, MRPL10, NF1, OR2L3, PGAM2, PLAG1, PRKCA, PRUNE1, PTPRF, RPS8, RUNX1, SERPINF1, SGPL1, TIAM2, WDR81

Column: NIHMS1554664-supplement-Sup_DataSet_6.xlsx-GO_Neuron_ASD-Unnamed_278
Genes (20): ACER1, ARL6IP4, ATP10A, ATP6V1C1, BTG2, C1R, CATSPER2, CYP2C9, EGFR, ENPP3, GSG1L, IL7R, NECTIN4, PDXP, PIP5K1A, POU2F1, RGPD4, RTP2, SYK, WBP2

Column: NIHMS1554664-supplement-Sup_DataSet_6.xlsx-GO_Neuron_ASD-Unnamed_279
Genes (20): ADAM15, AIRE, ANGPTL4, ARHGEF12, CGN, CYP2C8, DENND2A, ERCC6, ETV5, FBP1, LARP1, MAEL, MEI1, NEIL2, OR2M2, PCSK9, PGLYRP3, PLCB1, RGS14, SSTR4

Column: NIHMS1554664-supplement-Sup_DataSet_6.xlsx-GO_Neuron_ASD-Unnamed_280
Genes (20): ADAM15, ATP5PO, C9orf72, CASP9, CH25H, CHMP1B, CHRNA5, CYP7A1, DAZAP2, IL13, LARP4, METTL25B, OR10G6, PGM2L1, RRAGA, S100A7, SLFN13, SUN5, TBC1D9B, UBASH3A

Column: NIHMS1554664-supplement-Sup_DataSet_6.xlsx-GO_Neuron_ASD-Unnamed_281
Genes (18): ARF1, ASNSD1, BMAL1, BSCL2, CXCL10, EIF4A1, HACD1, ISG20L2, ITGB2, LARP1, NLGN1, OR10R2, PHLDB2, SF3A3, SHC3, SIPA1L1, TBC1D21, VPS37A

Column: NIHMS1554664-supplement-Sup_DataSet_6.xlsx-GO_Neuron_ASD-Unnamed_282
Genes (19): ATP5MGL, CDC42SE1, DRAM2, EIF2A, GPX4, GTF2H2C, IDH1, KCNAB1, LIPC, MBD2, OR10Z1, P2RY1, PARS2, RHOB, RPL30, SF1, TARS2, USP6NL, VAV2

Column: NIHMS1554664-supplement-Sup_DataSet_6.xlsx-GO_Neuron_ASD-Unnamed_283
Genes (19): ATP6V1E2, CAMK2G, CCNB1, EIF4E3, ENHO, EP400, FCN2, GPT2, INTS7, KLHL26, MTERF3, NLGN2, NPHP1, OR2T5, P2RY12, PLN, SCARB2, SFRP2, SUPV3L1

Column: NIHMS1554664-supplement-Sup_DataSet_6.xlsx-GO_Neuron_ASD-Unnamed_284
Genes (19): ANTXR1, ARHGAP11A, ASPG, AXL, CD3G, CDK7, CHRNB1, EEF1A1, EIF5A2, FBLN7, HADH, HKDC1, INTS3, IRS1, NCAM1, NDUFB1, OR2L2, RTEL1, TENM2

Column: NIHMS1554664-supplement-Sup_DataSet_6.xlsx-GO_Neuron_ASD-Unnamed_285
Genes (19): ARHGAP18, ARHGEF15, ASPSCR1, CDC42EP2, DYNLL2, ETFBKMT, HK1, LIMD1, MAML2, OR6K3, P2RY12, PAFAH1B2, RIMKLB, ROCK2, RPL9, S100A1, TPRKB, WIPI2, ZNF804A

Column: NIHMS1554664-supplement-Sup_DataSet_6.xlsx-GO_Neuron_ASD-Unnamed_286
Genes (18): ACSM1, CDH2, CHML, DOCK1, EGFR, MYCN, NLGN1, NLRX1, OR13C3, PEX5, PHLDB2, PINK1, SEPTIN2, SIN3A, TATDN2, THAP7, UCN, ZC3H8

Column: NIHMS1554664-supplement-Sup_DataSet_6.xlsx-GO_Neuron_ASD-Unnamed_287
Genes (18): AMDHD1, DLGAP1, EIF4ENIF1, FCRL3, INPP5B, LDHC, LPP, MUC17, OR5D16, PIH1D2, POLR2D, PTK2, PUM1, RPL7A, SMG1, SNF8, TXNDC2, ZC3H12A

Column: NIHMS1554664-supplement-Sup_DataSet_6.xlsx-GO_Neuron_ASD-Unnamed_288
Genes (18): AGAP6, AGO4, AIMP1, ALCAM, ATP13A2, DIS3L2, EPHA5, FASN, GPX4, ING2, LRRC14, NETO2, OR5L2, PTGR2, RILPL2, SH3GLB2, WT1, XDH

Column: NIHMS1554664-supplement-Sup_DataSet_6.xlsx-GO_Neuron_ASD-Unnamed_289
Genes (18): ADAM29, CD14, CNOT11, EPS8, GPD1, GPHN, HK2, LRRC4C, METAP1, NPAS2, OR6C68, RBM11, RPS3A, SH2B2, SHQ1, SORD, TBC1D8, TUT4

Column: NIHMS1554664-supplement-Sup_DataSet_6.xlsx-GO_Neuron_ASD-Unnamed_290
Genes (18): ADAM18, APEH, ARHGAP26, BICD1, CDA, CLOCK, CNOT12, GPSM1, GPT, HSD17B13, IPO7, LYAR, OR6C65, PGLYRP2, PKHD1, PRKN, PTEN, SLC27A2

Column: NIHMS1554664-supplement-Sup_DataSet_6.xlsx-GO_Neuron_ASD-Unnamed_291
Genes (18): ABCE1, ANXA1, ELOVL6, ETFA, G3BP1, GFI1, GFRA1, IGF2BP1, MORF4L1, OR6C3, PDILT, PRNP, S1PR1, SIPA1, SRR, TENM4, TRMT10A, VPS11

Column: NIHMS1554664-supplement-Sup_DataSet_6.xlsx-GO_Neuron_ASD-Unnamed_292
Genes (18): ADPGK, ARL2, ARPC5, CYP1A1, ELSPBP1, FERMT3, FPR2, GGT6, GNA12, INSR, ITGA2, NAF1, OR6C1, P2RX4, RABGAP1L, SYNPO, TRIM69, UBQLN4

Column: NIHMS1554664-supplement-Sup_DataSet_6.xlsx-GO_Neuron_ASD-Unnamed_293
Genes (18): BNC1, BTG2, CDK4, CYP1A2, CYP7A1, EGFR, FGB, GAP43, GFM2, MAPKAPK2, NHP2, OR52E6, PLCB3, PPP1CC, PRKCE, RASGRP3, TBC1D26, VPS28

Column: NIHMS1554664-supplement-Sup_DataSet_6.xlsx-GO_Neuron_ASD-Unnamed_294
Genes (18): ALDOA, ARHGAP8, DDIT4, DNAI2, FARP1, FARS2, HDAC3, HK2, MAPT, NUDT7, OR52J3, PPP1CA, RFTN2, RPL7, RPS14, SQSTM1, ZC3H10, ZNF35

Column: NIHMS1554664-supplement-Sup_DataSet_6.xlsx-GO_Neuron_ASD-Unnamed_295
Genes (18): ACOX2, ARHGDIG, CDKAL1, CRTAP, CTSS, DFFA, GSN, H2AX, MDM2, MPP7, MYD88, NCOR1, OR51A2, ORMDL3, RANBP2, RGS19, RPL10L, TPCN2

Column: NIHMS1554664-supplement-Sup_DataSet_6.xlsx-GO_Neuron_ASD-Unnamed_296
Genes (18): ARFGAP3, CCL19, DAG1, DHX9, FOXA3, ITGB1, OR51A4, OSBPL1A, PDE9A, PGLYRP4, PRKAA2, PTEN, RPL36AL, RPL7A, RPL7L1, SRSF10, STAT3, TRAPPC8

Column: NIHMS1554664-supplement-Sup_DataSet_6.xlsx-GO_Neuron_ASD-Unnamed_297
Genes (18): CD226, DEDD2, FBXO45, GSTM4, GTSF1, MED4, NOTCH1, NPC1, NUGGC, OR5K3, PDP2, PGAM5, PLEKHG4B, PRND, RARS2, RPUSD4, S100A9, TRIM17

Column: NIHMS1554664-supplement-Sup_DataSet_6.xlsx-GO_Neuron_ASD-Unnamed_298
Genes (18): ADPRHL1, ANK3, CHRNA9, CIB2, DHCR7, FSHR, HK3, INAVA, KAZN, MEPCE, PLA2G4F, PRNP, RGS21, RSU1, S100A9, SLC16A3, TAS2R50, TSC1

Column: NIHMS1554664-supplement-Sup_DataSet_6.xlsx-GO_Neuron_ASD-Unnamed_299
Genes (16): ABCD2, ANGPT1, AQP4, ARPC2, C12orf76, CHST14, FZD5, IL10, METTL3, PARD3, PFKL, PRPF40A, PYGO1, RPL7, TNFSF13, TWF1

Column: NIHMS1554664-supplement-Sup_DataSet_6.xlsx-GO_Neuron_ASD-Unnamed_300
Genes (17): ADAM8, ARV1, C2CD2L, DAPL1, GOT1L1, GTF2E2, KLF4, KRT9, LARP6, LIN7C, NPAS4, OBSCN, PGD, POLR2K, RPL26, TAS2R13, TRAT1

Column: NIHMS1554664-supplement-Sup_DataSet_6.xlsx-GO_Neuron_ASD-Unnamed_301
Genes (17): ADAM17, ASIC3, BCL2L1, CNIH2, CNOT12, FASN, FGD5, GNG12, IFI16, MAGOH, MNDA, NOLC1, NR5A1, STAT5B, TOPORS, UTP23, WDTC1

Column: NIHMS1554664-supplement-Sup_DataSet_6.xlsx-GO_Neuron_ASD-Unnamed_302
Genes (17): BNIP3, CAPN5, CDKN2A, DAG1, DST, IFI16, LEP, MPC2, NCBP1, OR2F1, PRKAA2, RPL27A, SERPINB13, SPATA46, UGP2, WDFY3, WHAMM

Column: NIHMS1554664-supplement-Sup_DataSet_6.xlsx-GO_Neuron_ASD-Unnamed_303
Genes (17): AIM2, BAG3, CRABP2, DDX42, GNAT3, HEG1, LRRTM4, MAPKAPK2, MRPL16, MTMR14, NANP, NR1D2, PAK1, PIM1, REXO4, SLC9C1, TIAM1

Column: NIHMS1554664-supplement-Sup_DataSet_6.xlsx-GO_Neuron_ASD-Unnamed_304
Genes (17): ARNT, CTDNEP1, CTLA4, CTR9, DMP1, ELOVL6, FGF18, FYCO1, JUP, MGARP, NECTIN3, OR6B1, OVOL1, RPL7A, RPL9, RPS3, TRUB2

Column: NIHMS1554664-supplement-Sup_DataSet_6.xlsx-GO_Neuron_ASD-Unnamed_305
Genes (15): CCDC63, CIDEA, DAPK3, GNG5, GTF3C5, HYOU1, KCTD12, OR2A5, PFKFB3, RAB11FIP1, SLC27A3, UTRN, YAP1, ZC3H12A, ZNF830

Column: NIHMS1554664-supplement-Sup_DataSet_6.xlsx-GO_Neuron_ASD-Unnamed_306
Genes (16): CAST, CD34, CHD9, CNOT7, ESAM, FDX1, MFSD8, MRPL58, OR4A5, PDE6D, PKLR, PLA2G1B, PRKCD, RPP30, SHARPIN, SLC2A14

Column: NIHMS1554664-supplement-Sup_DataSet_6.xlsx-GO_Neuron_ASD-Unnamed_307
Genes (17): ASAP1, CHRM4, DEGS1, GRK5, HMGB2, IQCF1, MPP7, NRG1, OR2A12, OTUD4, PAQR5, PGK2, POLR2G, SELP, TAF5, TBL1XR1, WDR41

Column: NIHMS1554664-supplement-Sup_DataSet_6.xlsx-GO_Neuron_ASD-Unnamed_308
Genes (17): ADCY3, CASP3, F2RL1, HAS2, IHO1, ITGB1, KIT, LSM6, OR3A2, PDCD11, PNPLA2, PTPRD, SCRIB, SFMBT2, STAT3, THNSL2, TNK1

Column: NIHMS1554664-supplement-Sup_DataSet_6.xlsx-GO_Neuron_ASD-Unnamed_309
Genes (17): ABHD10, ATP2A2, CASP3, CD226, CHMP4C, CHRM2, CYP1B1, DGKI, GFM1, KYAT1, MST1, OR1C1, PSAPL1, SMC5, THY1, TLR3, TUT1

Column: NIHMS1554664-supplement-Sup_DataSet_6.xlsx-GO_Neuron_ASD-Unnamed_310
Genes (17): ACTR2, ADGRE1, BRAF, CGAS, DDN, DIXDC1, ERFE, GRM5, INSR, INTS4, OR2F2, PRKCA, RNPS1, SCD5, TENT2, TMEM74, TOPAZ1

Column: NIHMS1554664-supplement-Sup_DataSet_6.xlsx-GO_Neuron_ASD-Unnamed_311
Genes (17): ADGRB1, CDK5, CXADR, DENND1B, DLG5, F2, FMNL2, MSTN, OR6X1, PGAM1, RPS14, SNCA, SYK, TDRD12, TRAF6, TRPT1, UPF3A

Column: NIHMS1554664-supplement-Sup_DataSet_6.xlsx-GO_Neuron_ASD-Unnamed_312
Genes (16): ADAMTS5, ADIPOQ, CATSPER1, CBR4, DHX37, DSEL, GABRG3, NRG2, OR2A25, PGAM2, PRKACG, PTAFR, TP53INP1, TWF1, USP8, YES1

Column: NIHMS1554664-supplement-Sup_DataSet_6.xlsx-GO_Neuron_ASD-Unnamed_313
Genes (17): CCNL2, CLEC14A, CYP4V2, FGF17, GRID1, HARS1, HCAR2, HCN4, LARP1, MAGI1, PAH, RUVBL1, SRFBP1, STOML2, TAS2R40, VCP, YWHAZ

Column: NIHMS1554664-supplement-Sup_DataSet_6.xlsx-GO_Neuron_ASD-Unnamed_314
Genes (17): CCT8, DEPP1, FBP1, FRMD4A, GATM, GNG7, HNRNPD, MBL2, NDUFS6, OR2A14, QTRT2, RAPGEF6, RBM14, RNF139, SLC8A1, TIPE3, ZSCAN2

Column: NIHMS1554664-supplement-Sup_DataSet_6.xlsx-GO_Neuron_ASD-Unnamed_315
Genes (17): ABR, ADAM17, AP5Z1, BPGM, CASP6, CNTD1, GRIN2A, NPTN, OR4C12, PAM, PRKCB, PRKD1, RPP38, RPS9, TSC1, UMODL1, VCP

Column: NIHMS1554664-supplement-Sup_DataSet_6.xlsx-GO_Neuron_ASD-Unnamed_316
Genes (17): C1QTNF2, CARNS1, CD19, CLEC4E, DDX4, DPP3, DST, ENC1, KALRN, KCTD16, LEF1, NR2C2, NRG1, OR2A1, PGM2L1, PLA2G6, ZFYVE1

Column: NIHMS1554664-supplement-Sup_DataSet_6.xlsx-GO_Neuron_ASD-Unnamed_317
Genes (17): ARL14EP, CD163, CHRM5, CLEC4D, CYP39A1, CYP7B1, KCTD8, MMP14, NECTIN3, NUDT5, OR4E2, PELO, PLEKHF1, PPP3CA, SNURF, TCEA2, VAV2

Column: NIHMS1554664-supplement-Sup_DataSet_6.xlsx-GO_Neuron_ASD-Unnamed_318
Genes (16): ACSM6, AIG1, CAPZA3, CCNB2, GRB2, GTF2E1, HSP90B1, OR2A2, PDE4B, PRPF18, SP1, SPTBN4, TADA1, TARBP2, VPS39, ZNF540

Column: NIHMS1554664-supplement-Sup_DataSet_6.xlsx-GO_Neuron_ASD-Unnamed_319
Genes (16): ASZ1, CD28, CHRM5, CIMAP1A, CSPG4, FMNL2, GJA1, IRS2, METTL3, OR52B4, PHB1, PIP4K2C, QARS1, RB1, SHC1, STAR

Column: NIHMS1554664-supplement-Sup_DataSet_6.xlsx-GO_Neuron_ASD-Unnamed_320
Genes (16): ANKS1B, CRK, ERLIN2, FGFR4, GOLGA2, LPL, METTL21C, MRPL13, NCK1, OR6V1, PTPRK, RPL27A, RXRA, SLFN13, SNX18, SPATA31E1

Column: NIHMS1554664-supplement-Sup_DataSet_6.xlsx-GO_Neuron_ASD-Unnamed_321
Genes (16): ACSF3, CALR, DAB2, DVL3, GTF3C6, IDNK, INSIG1, NOD2, OR52I2, PATL1, PPP1CA, RAB8A, SHC4, SSTR1, TSSK6, WASF2

Column: NIHMS1554664-supplement-Sup_DataSet_6.xlsx-GO_Neuron_ASD-Unnamed_322
Genes (16): AUH, CD1D, CD3D, CD96, CDH5, CHCHD1, DAPK3, DIS3L, ESR2, GRIN2C, PPARA, SHMT1, SYN3, TAS2R46, TNP2, TRMT44

Column: NIHMS1554664-supplement-Sup_DataSet_6.xlsx-GO_Neuron_ASD-Unnamed_323
Genes (16): AKAP5, CYP1A1, CYP4A11, ENDOG, FMNL3, MCMDC2, MRPL52, NFKBID, NIFK, OR2M3, PTCH1, PTGES2, RIMKLA, TAGLN2, THY1, UBXN6

Column: NIHMS1554664-supplement-Sup_DataSet_6.xlsx-GO_Neuron_ASD-Unnamed_324
Genes (16): ABHD2, C14orf39, DHFR2, F11R, GABRA5, KRT1, OR5H6, PGM5, PTGES, RPL38, SMG8, TAMALIN, TDRD9, TH, WDR81, ZFP69

Column: NIHMS1554664-supplement-Sup_DataSet_6.xlsx-GO_Neuron_ASD-Unnamed_325
Genes (16): ALOXE3, BICDL2, CALR, CD300A, DNASE1L2, ENAH, F2, HSD17B12, LAD1, MLST8, MRPL57, OR5K2, PPP1CC, RPUSD3, TGFB1I1, ZP3

Column: NIHMS1554664-supplement-Sup_DataSet_6.xlsx-GO_Neuron_ASD-Unnamed_326
Genes (16): ALOX12B, APOD, DEDD, EIF1, FADD, FCRL6, FGF19, GLYAT, ITGB2, NCOR1, OR52I1, PCLO, POLR2G, RNF151, SORBS2, VPS37C

Column: NIHMS1554664-supplement-Sup_DataSet_6.xlsx-GO_Neuron_ASD-Unnamed_327
Genes (16): AASDHPPT, ADAMTS13, ADCYAP1, ALOX15B, ATG16L2, BCR, CELF3, CXADR, JAK1, OR5K1, PLD6, RBM4, RPSA, SERPINA3, SLC2A4, TNIP2

Column: NIHMS1554664-supplement-Sup_DataSet_6.xlsx-GO_Neuron_ASD-Unnamed_328
Genes (16): DDIT4, DENND2D, FADS1, INPP5D, JAML, KCNIP1, MAPT, NPC1, OR5H15, PAFAH1B2, PIK3R4, RPL30, SEPHS2, TDRP, TRMT10C, WDR4

Column: NIHMS1554664-supplement-Sup_DataSet_6.xlsx-GO_Neuron_ASD-Unnamed_329
Genes (16): ABCF3, ALDOA, ARRB2, ATG4B, CACNB4, CDC42EP3, CYP8B1, FEN1, GCSAML, MAGI2, MEIOC, MMP14, NCOR2, OR10G8, RPL4, RRP1B

Column: NIHMS1554664-supplement-Sup_DataSet_6.xlsx-GO_Neuron_ASD-Unnamed_330
Genes (16): ADIPOQ, ARHGDIA, DLAT, FES, FZD1, GABRD, ITGA5, MRPL11, MTCL1, OR5H14, RRP1, SIN3A, SLMAP, SRC, SSTR2, STAT3

Column: NIHMS1554664-supplement-Sup_DataSet_6.xlsx-GO_Neuron_ASD-Unnamed_331
Genes (16): ARHGEF3, DEDD2, DHTKD1, FITM2, GDNF, LCK, MRPS22, MYO1E, OXSM, P2RX2, PTK2, SOD1, SPEM1, STX5, TAS2R39, TMEM208

Column: NIHMS1554664-supplement-Sup_DataSet_6.xlsx-GO_Neuron_ASD-Unnamed_332
Genes (15): ADAR, AXIN2, CCR4, CSRP1, EIF1AD, KLHL17, ME3, MUC15, OR10G9, PDGFA, PRKAG1, RAB24, RANBP3L, RPL29, TRPM2

Column: NIHMS1554664-supplement-Sup_DataSet_6.xlsx-GO_Neuron_ASD-Unnamed_333
Genes (16): ACTC1, ADIG, AKR1C2, APP, DIABLO, LRRK2, MAPDA, MUC17, NTNG1, OR4A47, PSAP, PTK2, SENP3, SHMT2, SOX11, WDR41

Column: NIHMS1554664-supplement-Sup_DataSet_6.xlsx-GO_Neuron_ASD-Unnamed_334
Genes (16): ACSL1, ADI1, AKT1, EFNA5, GABARAP, MUC3A, OR7E24, PTCHD3, RHOBTB3, RPL26, RPLP2, SH2D5, TXNRD1, UPF3A, VCAM1, ZYX

Column: NIHMS1554664-supplement-Sup_DataSet_6.xlsx-GO_Neuron_ASD-Unnamed_335
Genes (16): ABAT, CADM3, CARM1, FEZ2, GP1BA, IL3, ITGAM, LAMA2, NCOA6, OR2W3, PDK1, POLR3K, RNASE2, RPS27, SPTBN4, TDRKH

Column: NIHMS1554664-supplement-Sup_DataSet_6.xlsx-GO_Neuron_ASD-Unnamed_336
Genes (16): ACSM2A, CHRNG, CSF2, DALRD3, MFN1, MTOR, OLAH, OR1J4, PARS2, PDLIM5, RNASE6, RPL8, RXRG, SPPL2C, TEX19, UBB

Column: NIHMS1554664-supplement-Sup_DataSet_6.xlsx-GO_Neuron_ASD-Unnamed_337
Genes (16): ALDH1A3, ATP6V0E2, CD14, CD28, COL13A1, HINT1, ITGA5, NOL9, NR1I3, OR14A2, PFKM, S100A11, SREBF2, STAC3, STXBP5, TMEM119

Column: NIHMS1554664-supplement-Sup_DataSet_6.xlsx-GO_Neuron_ASD-Unnamed_338
Genes (16): ACMSD, ADPRM, ASPNAT, CIP2A, DISP3, FPR2, NSUN3, OR2AE1, P4HB, PLPP3, PMCH, RORC, SIPA1L1, SYTL3, TRIM8, TYW3

Column: NIHMS1554664-supplement-Sup_DataSet_6.xlsx-GO_Neuron_ASD-Unnamed_339
Genes (16): ACOXL, FPR1, GNB1L, HENMT1, INSIG1, JAK1, LPAR1, MICALL2, OR4D10, PER1, PKLR, RACK1, RGS19, S100P, SPATA32, UBB

Column: NIHMS1554664-supplement-Sup_DataSet_6.xlsx-GO_Neuron_ASD-Unnamed_340
Genes (16): ABCA1, ACSS1, BCL2, CTNND1, FARSA, FBLIM1, HCN3, ITGA2, MALRD1, ODF4, OR10G4, PPARA, PRKCE, RTN4RL1, SETMAR, TFB2M

Column: NIHMS1554664-supplement-Sup_DataSet_6.xlsx-GO_Neuron_ASD-Unnamed_341
Genes (16): ARC, CNEP1R1, CYP2U1, EDIL3, ENTPD5, GAPVD1, MUC7, NEXN, OR5M10, OSBP2, PARP1, PUS10, PYM1, RAB33B, RASA3, SAMD4B

Column: NIHMS1554664-supplement-Sup_DataSet_6.xlsx-GO_Neuron_ASD-Unnamed_342
Genes (16): ARPC5, CALR, ENO4, ESM1, GNG2, GRIN3A, IMMP2L, NUDT9, OR5M1, RALB, RET, SLC16A1, SYNPO2, TM6SF2, TYW5, WIPF2

Column: NIHMS1554664-supplement-Sup_DataSet_6.xlsx-GO_Neuron_ASD-Unnamed_343
Genes (16): ARHGEF40, CADM3, CD3E, CNOT9, DPYD, FGG, JAG2, OR5M11, PFKFB3, PLIN5, PSTK, RPRD2, RTN4RL2, SNX32, UGT2B4, YWHAZ

Column: NIHMS1554664-supplement-Sup_DataSet_6.xlsx-GO_Neuron_ASD-Unnamed_344
Genes (16): APOC2, BCAM, CIB1, DDR2, FGA, HAP1, HKDC1, HPS6, LSM3, OR8G5, PJA2, RPL32, RPP14, SYK, TRNAU1AP, UROS

Column: NIHMS1554664-supplement-Sup_DataSet_6.xlsx-GO_Neuron_ASD-Unnamed_345
Genes (16): BMPR2, EIF2S3B, FGB, FRS2, GFRAL, HACD4, HK1, HNRNPK, HSF1, NCSTN, OR52B2, PLK3, RPS9, TMF1, UGT1A9, WDR43

Column: NIHMS1554664-supplement-Sup_DataSet_6.xlsx-GO_Neuron_ASD-Unnamed_346
Genes (16): AP2A1, CAPN2, CPEB1, DENND2B, ELP6, GAPVD1, GLYATL2, MYBL1, NPM1, NR1I2, PDCD1, PGK2, PIK3CD, TAS2R43, UBXN2A, UGT1A1

Column: NIHMS1554664-supplement-Sup_DataSet_6.xlsx-GO_Neuron_ASD-Unnamed_347
Genes (16): BCL2, CPT2, EPHA5, INSR, JAM3, LEP, MEX3D, NPAP1, OGDHL, OR10G2, PRKCB, SELL, SHISA9, UGT1A8, XIRP2, ZC3H12A

Column: NIHMS1554664-supplement-Sup_DataSet_6.xlsx-GO_Neuron_ASD-Unnamed_348
Genes (16): AP1G1, C3AR1, EIF6, EXOSC1, FBN1, KIT, LYN, MRPS23, MYO5A, NLRP6, OR4D2, PDLIM5, POLR2H, SERPINA5, SNCA, ZPBP2

Column: NIHMS1554664-supplement-Sup_DataSet_6.xlsx-GO_Neuron_ASD-Unnamed_349
Genes (16): AASDH, AIMP1, CCNA2, ELOVL2, GRIN2B, ILK, KLHL32, LYN, MRPS16, OR6J1, PGAM1, PLET1, PRNP, RAB1B, S100A11, SGSM1

Column: NIHMS1554664-supplement-Sup_DataSet_6.xlsx-GO_Neuron_ASD-Unnamed_350
Genes (15): AKR1C4, ARPC2, ATG13, CNR2, H1-7, ICE1, INS, MALT1, PDE7B, PRXL2B, SHMT2, SRD5A1, TAS2R20, TBC1D2B, YWHAB

Column: NIHMS1554664-supplement-Sup_DataSet_6.xlsx-GO_Neuron_ASD-Unnamed_351
Genes (14): CHMP6, CLEC7A, EXOSC10, GOLGA2, GPAT4, LRRK2, LSM6, MALRD1, NANOS3, NFASC, NGRN, SKP2, TAS2R30, TBC1D16

Column: NIHMS1554664-supplement-Sup_DataSet_6.xlsx-GO_Neuron_ASD-Unnamed_352
Genes (14): BNIP3, CLASP2, CRHBP, IGF2, LITAF, MORN2, MUCL1, MYO5B, RPL35A, RPS21, SLC45A3, TAS2R31, TECRL, TENT2

Column: NIHMS1554664-supplement-Sup_DataSet_6.xlsx-GO_Neuron_ASD-Unnamed_353
Genes (14): AJAP1, CBR1, CNOT10, EEF2, GABRB2, HACD2, KLHL6, NANOS2, OR13A1, RAB8A, RPL9, RPS7, UTP15, VPS37D

Column: NIHMS1554664-supplement-Sup_DataSet_6.xlsx-GO_Neuron_ASD-Unnamed_354
Genes (14): ANXA5, GLOD4, H2AX, HLCS, KCNMB1, LTC4S, MRPL54, NF1, NSA2, RNASEH1, RNF152, TAS2R38, THEMIS, TRAPPC2L

Column: NIHMS1554664-supplement-Sup_DataSet_6.xlsx-GO_Neuron_ASD-Unnamed_355
Genes (14): ACSM4, ADPGK, BOK, CDC42EP5, EGFR, EVPL, GM2A, ISG20, ITGA2, KLHL25, MYD88, OR9A4, RPS14, SERPINA5

Column: NIHMS1554664-supplement-Sup_DataSet_6.xlsx-GO_Neuron_ASD-Unnamed_356
Genes (14): ADA, ADIPOR1, CATSPER4, CDK5R1, COA3, FADS3, OR4C13, PAIP1, RELA, RPS14, SAMTOR, SLC3A2, STAR, TRAPPC9

Column: NIHMS1554664-supplement-Sup_DataSet_6.xlsx-GO_Neuron_ASD-Unnamed_357
Genes (13): CRH, CSDC2, CTNNB1, DAPK3, DHFR, DLC1, EIF3C, HK2, INTS1, LRRK2, OR1D5, SMCR8, SRC

Column: NIHMS1554664-supplement-Sup_DataSet_6.xlsx-GO_Neuron_ASD-Unnamed_358
Genes (13): ALDH4A1, APOC2, C1QB, EIF4ENIF1, MAP3K5, NR6A1, PAX5, PDE3A, PHAX, RILP, SLC38A9, SLC4A2, VASN

Column: NIHMS1554664-supplement-Sup_DataSet_6.xlsx-GO_Neuron_ASD-Unnamed_359
Genes (13): ANKRD1, C1QA, DCAF13, MIF, PRR16, RAB3IL1, RPS26, SEPTIN2, SMPDL3A, TDRD7, THEM4, ULK1, YWHAZ

Column: NIHMS1554664-supplement-Sup_DataSet_6.xlsx-GO_Neuron_ASD-Unnamed_360
Genes (13): AMACR, ATXN2L, GBA1, HNRNPK, INTS8, MOBP, MUC13, MUS81, PAK1, RPS27L, S100A6, SIAH1, UROC1

Column: NIHMS1554664-supplement-Sup_DataSet_6.xlsx-GO_Neuron_ASD-Unnamed_361
Genes (13): ARF6, CD3E, COL3A1, DCP2, EIF6, FTCD, HMGA2, IGF2R, MRPL30, RHOH, SNAPC3, TLR10, WDR6

Column: NIHMS1554664-supplement-Sup_DataSet_6.xlsx-GO_Neuron_ASD-Unnamed_362
Genes (13): ADAM9, DECR2, ERN1, FCGR3A, FGFR4, IL18, JCAD, METTL2B, PIWIL2, RPL38, TARS3, TLR1, TRAPPC11

Column: NIHMS1554664-supplement-Sup_DataSet_6.xlsx-GO_Neuron_ASD-Unnamed_363
Genes (12): CD200R1L, CYP3A4, FOXO1, FRS2, GFRA2, MRPL40, NOL6, NPNT, RAB39A, RNASEH2C, TLR6, TXNRD3

Column: NIHMS1554664-supplement-Sup_DataSet_6.xlsx-GO_Neuron_ASD-Unnamed_364
Genes (13): CHUK, GCSAM, GDNF, HK3, ILK, INS, MEIG1, MYD88, PACS2, STXBP6, THRB, TRMT10B, ZFP36L1

Column: NIHMS1554664-supplement-Sup_DataSet_6.xlsx-GO_Neuron_ASD-Unnamed_365
Genes (12): ACOX1, COL4A3, EIF4E, GTF2A1, HRAS, HSP90B1, NUDT4, RPS29, RXRA, STXBP6, STYX, TMEM150B

Column: NIHMS1554664-supplement-Sup_DataSet_6.xlsx-GO_Neuron_ASD-Unnamed_366
Genes (13): AKAP6, CNP, CYGB, IRS1, KLRK1, NLRP6, PCBP1, PLEKHA7, RPS23, RPUSD4, ST20-MTHFS, SYCP1, YOD1

Column: NIHMS1554664-supplement-Sup_DataSet_6.xlsx-GO_Neuron_ASD-Unnamed_367
Genes (12): ALOX15, B2M, FASN, ITGA1, MAPK15, NANOS3, POU4F2, RPL4, SNAPC4, TRAF6, UBE2J1, XPO6

Column: NIHMS1554664-supplement-Sup_DataSet_6.xlsx-GO_Neuron_ASD-Unnamed_368
Genes (12): ANGEL2, ASRGL1, ATG9B, DDX21, GNAT3, INPP5B, NLGN1, NR3C2, PPIB, PTPN2, TBC1D10B, TCEA1

Column: NIHMS1554664-supplement-Sup_DataSet_6.xlsx-GO_Neuron_ASD-Unnamed_369
Genes (12): BAIAP2, BMS1, FGF19, NLGN2, PDE12, PDIA3, POU4F1, RGPD8, RNF41, RPS28, SECISBP2, TXNDC8

Column: NIHMS1554664-supplement-Sup_DataSet_6.xlsx-GO_Neuron_ASD-Unnamed_370
Genes (12): A2M, ACOT11, DHX36, EIF4EBP1, GNG10, LGR4, METTL3, NRG4, PRKAG1, SMAGP, TPM4, ZFP36L2

Column: NIHMS1554664-supplement-Sup_DataSet_6.xlsx-GO_Neuron_ASD-Unnamed_371
Genes (12): DAB2, DNAJC25-GNG10, EXOC7, KIF5B, LSM1, MGAT4D, MYRIP, NANOS2, PRKAA2, SRP68, TRUB1, YES1

Column: NIHMS1554664-supplement-Sup_DataSet_6.xlsx-GO_Neuron_ASD-Unnamed_372
Genes (12): BCL2L11, C8G, CIDEA, CTNNB1, DENND5B, LYN, NANOS1, PEX13, PRKD1, RPUSD2, RSL1D1, TSSK2

Column: NIHMS1554664-supplement-Sup_DataSet_6.xlsx-GO_Neuron_ASD-Unnamed_373
Genes (12): AKAP13, CHMP4A, FGG, HNRNPU, HPGDS, IRF2, MUC20, NACA, NRBP2, NUP62, RPLP2, TRMT61A

Column: NIHMS1554664-supplement-Sup_DataSet_6.xlsx-GO_Neuron_ASD-Unnamed_374
Genes (12): ATP6V0A2, CLEC12B, DAPK1, FGA, HNRNPA0, MYCBP, NOLC1, NR4A2, PAWR, PDHA2, PLEKHG5, XIRP1

Column: NIHMS1554664-supplement-Sup_DataSet_6.xlsx-GO_Neuron_ASD-Unnamed_375
Genes (12): ADAM9, CD19, FABP1, FGB, IMPACT, MYZAP, PIWIL2, PRKN, RASGRP4, RPS27, SPATA31D1, ZNF143

Column: NIHMS1554664-supplement-Sup_DataSet_6.xlsx-GO_Neuron_ASD-Unnamed_376
Genes (11): BDH2, DIS3L, FRMD5, GABPA, GRB2, HGS, KNDC1, MRPL21, SNTB2, SYCE3, ZC3H12D

Column: NIHMS1554664-supplement-Sup_DataSet_6.xlsx-GO_Neuron_ASD-Unnamed_377
Genes (11): ATP6V0C, CATSPERZ, ERN1, HPGD, LAMB2, RPS26, SLC16A1, SMAD3, STXBP6, TRAPPC12, UBE2N

Column: NIHMS1554664-supplement-Sup_DataSet_6.xlsx-GO_Neuron_ASD-Unnamed_378
Genes (11): BSG, CD28, ELOVL7, LARP1, MARS1, RASGRP1, RPL37A, TM4SF20, TPCN1, ZGLP1, ZHX2

Column: NIHMS1554664-supplement-Sup_DataSet_6.xlsx-GO_Neuron_ASD-Unnamed_379
Genes (11): CPN2, EXOSC4, FANCG, MAP2K1, MAP3K11, MAPT, PPARGC1B, PPP1CA, RPL12, STARD4, URM1

Column: NIHMS1554664-supplement-Sup_DataSet_6.xlsx-GO_Neuron_ASD-Unnamed_380
Genes (11): ACSL6, CORO1B, DUS2, F2, GRIP1, NET1, NHLRC1, PTK2, RPL10A, SAMD4B, SLC26A6

Column: NIHMS1554664-supplement-Sup_DataSet_6.xlsx-GO_Neuron_ASD-Unnamed_381
Genes (11): BTBD18, DAGLB, EDC3, LAMTOR4, LIMS1, MTOR, NODAL, PAK2, POP5, PTPRM, SPTBN2

Column: NIHMS1554664-supplement-Sup_DataSet_6.xlsx-GO_Neuron_ASD-Unnamed_382
Genes (11): CIMAP3, CTNND2, DCTPP1, ETV5, FABP5, FBXO32, JUP, MUC16, NBR1, SELENOT, TSR1

Column: NIHMS1554664-supplement-Sup_DataSet_6.xlsx-GO_Neuron_ASD-Unnamed_383
Genes (11): ALCAM, C1S, CLN3, DENND4A, GIGYF2, LRP8, MEIOC, PGAM2, POLR2G, RAD21L1, SPTBN2

Column: NIHMS1554664-supplement-Sup_DataSet_6.xlsx-GO_Neuron_ASD-Unnamed_384
Genes (11): CCS, COLEC12, INSL3, LRRK2, MRPL38, NPLOC4, NPM1, PDP1, RIN1, RPSA, YWHAG

Column: NIHMS1554664-supplement-Sup_DataSet_6.xlsx-GO_Neuron_ASD-Unnamed_385
Genes (11): DENND6A, DMTN, FBP1, HMGB1, LCK, LCMT2, MEX3D, PDCD6IP, RACK1, RPL15, UTP14C

Column: NIHMS1554664-supplement-Sup_DataSet_6.xlsx-GO_Neuron_ASD-Unnamed_386
Genes (11): BCL2L2-PABPN1, KCTD13, KLC2, MRPL1, MRPL53, PGM2L1, PRKAG1, SMAGP, STC1, SUPT5H, TBK1

Column: NIHMS1554664-supplement-Sup_DataSet_6.xlsx-GO_Neuron_ASD-Unnamed_387
Genes (11): ACTG1, ARHGAP1, ATXN2, CADM2, CALR3, CDH2, CRYL1, METTL15, PIK3R4, RPL35A, RUNX1

Column: NIHMS1554664-supplement-Sup_DataSet_6.xlsx-GO_Neuron_ASD-Unnamed_388
Genes (10): CKAP5, CNOT10, COLEC10, CYP2C19, DUS1L, NR2F6, RPS29, RPS9, TBC1D10C, TECPR2

Column: NIHMS1554664-supplement-Sup_DataSet_6.xlsx-GO_Neuron_ASD-Unnamed_389
Genes (10): ARHGAP1, DENND2C, HACD1, MRPL23, PLA2G6, PRMT2, PUSL1, RPS7, TENT5C, TOMM7

Column: NIHMS1554664-supplement-Sup_DataSet_6.xlsx-GO_Neuron_ASD-Unnamed_390
Genes (10): ANG, DAPK1, ELP5, FRMD5, LIPC, PROS1, PTPN2, RNF152, SAFB, UPP1

Column: NIHMS1554664-supplement-Sup_DataSet_6.xlsx-GO_Neuron_ASD-Unnamed_391
Genes (10): ADAR, ASPG, CPEB1, FOXL2, GRIN1, RUVBL1, SMAD1, SRC, STING1, TLN2

Column: NIHMS1554664-supplement-Sup_DataSet_6.xlsx-GO_Neuron_ASD-Unnamed_392
Genes (10): HARS1, HTT, KLF11, PAQR6, PDE4B, PKP3, RPL17-C18orf32, SFN, SGPL1, SMCR8

Column: NIHMS1554664-supplement-Sup_DataSet_6.xlsx-GO_Neuron_ASD-Unnamed_393
Genes (10): ATG7, BAIAP2, CRABP1, EPS8L2, FOXH1, MUC6, PA2G4, PDE4B, SNTB1, UBA52

Column: NIHMS1554664-supplement-Sup_DataSet_6.xlsx-GO_Neuron_ASD-Unnamed_394
Genes (10): ACSM1, BSG, CDK5R1, DHFR, NT5C1B, PSAP, RPS9, SFTPA2, SSTR5, ULK1

Column: NIHMS1554664-supplement-Sup_DataSet_6.xlsx-GO_Neuron_ASD-Unnamed_395
Genes (10): EPS8L2, GNB2, GRB2, HSF1, LDHC, MAP1LC3C, MUC1, RPL41, SELENON, TSEN34

Column: NIHMS1554664-supplement-Sup_DataSet_6.xlsx-GO_Neuron_ASD-Unnamed_396
Genes (10): ACSF2, ALPL, ALS2CL, CD151, IRF7, PATL2, SYNPO2, TRMT61B, VPS13A, ZFP36L1

Column: NIHMS1554664-supplement-Sup_DataSet_6.xlsx-GO_Neuron_ASD-Unnamed_397
Genes (10): CD300LF, ERBB4, EXOSC1, GABRB1, NECTIN3, PPP1CA, RPS28, SLC27A4, SVIP, YTHDF3

Column: NIHMS1554664-supplement-Sup_DataSet_6.xlsx-GO_Neuron_ASD-Unnamed_398
Genes (10): ATP1A1, CHD7, LRRC70, MRPS17, PLEC, RCC2, RND1, RPS23, UGT1A6, UVRAG

Column: NIHMS1554664-supplement-Sup_DataSet_6.xlsx-GO_Neuron_ASD-Unnamed_399
Genes (10): ACAA2, CALR, CDC42EP4, CORO1B, LILRB4, PDE2A, RSL1D1, SMURF1, TIPARP, YAE1

Column: NIHMS1554664-supplement-Sup_DataSet_6.xlsx-GO_Neuron_ASD-Unnamed_400
Genes (10): CFL1, EXOSC10, GPX4, HEXIM1, MRPL33, MTOR, PPARA, PTPN11, RCC1, ZC3H12A

Column: NIHMS1554664-supplement-Sup_DataSet_6.xlsx-GO_Neuron_ASD-Unnamed_401
Genes (10): ENTPD5, FGD6, FPR3, GPD1, MARS2, PDXDC1, RPL38, RPS21, SNIP1, SREBF2

Column: NIHMS1554664-supplement-Sup_DataSet_6.xlsx-GO_Neuron_ASD-Unnamed_402
Genes (9): ATG9A, CYP2S1, DAG1, HEYL, MRM3, NANOS3, NRXN1, PAK2, TLR5

Column: NIHMS1554664-supplement-Sup_DataSet_6.xlsx-GO_Neuron_ASD-Unnamed_403
Genes (10): CARD9, EEF1G, PTPRM, PUF60, RPS7, SECISBP2, SRR, TRAPPC5, TRIM13, UVSSA

Column: NIHMS1554664-supplement-Sup_DataSet_6.xlsx-GO_Neuron_ASD-Unnamed_404
Genes (10): CYP7A1, EXOC3, FYB2, H2AZ1, LIN28B, MPV17L2, PEAK1, QARS1, RPH3AL, TECPR1

Column: NIHMS1554664-supplement-Sup_DataSet_6.xlsx-GO_Neuron_ASD-Unnamed_405
Genes (10): CSPG4, DMBT1, ECI1, ENO4, ISG20, PAK2, PGRMC2, POLG2, RAB12, RNF41
